Source: Rummagene, which extracts columns of genes from supplementary tables. Genes are given as human symbols even where the study used another organism, and not in the table's order.

Genes (5): HTR3E, HTR3A, HTR3D, HTR3B, HTR3C
Column: srep32564.nxml--Gene
Caption: level of α = 0.005. The minor allele frequencies were >0.05 for all SNPs. **Table 1**  Characteristics of the HTR3 variantsHTR3AHTR3BHTR3CHTR3DHTR3E

Paper: PMC5018838
